Paper: PMC9652850
Gene lists read by software from the paper's tables and supplementary files (Rummagene). Names were converted to human gene symbols, whatever the organism studied; row order is not kept.

Column: 12935_2022_2762_MOESM1_ESM.xls-Supplementary_Table_1-Cuproptosis_related_genes
Caption: TCGA database. Gene expression was normalized by the “limma” R package. A total of **1**  Additional file 1: Table S1. The list of 19 CRGs
Genes (19): ATP7A, ATP7B, CDKN2A, DBT, DLAT, DLD, DLST, FDX1, GCSH, GLS, LIAS, LIPT1, LIPT2, MTF1, NFE2L2, NLRP3, PDHA1, PDHB, SLC31A1
